Paper: PMC5501357
Gene lists read by software from the paper's tables and supplementary files (Rummagene). Names were converted to human gene symbols, whatever the organism studied; row order is not kept.

Column: 12014_2017_Article_9161.nxml--Gene
Caption: of proteins displaying proteomic changes was analysed in Uniprot for expression of transmembrane regions [**3**]  Membrane and secreted proteins with expression levels that were differentially influenced by IFN-γ treatmentANTXR1APCDD1LBTN3A3CACHD1CD274DSELHLA-CHLA-DPA1HLA-DRAHLA-EHLA-FICAM1LRRC32NPR3PCDHGA10PDCD1LG2PTPRKSECTM1TAPBPTAPBPLTLR3TMEM59VCAM1ABCC10ACSL5ASPHD2ATP9AB4GALT5BST2CD74CLIC2FADS2GALNT3GGT5IFITM3PLSCR1PTGESPTGISSLC12A7SLC2A5TAP1TAP2TENM3TRIM59VAMP5VRK2XYLT1APOL1B2 MC1SCFHCTSSCXCL9FAM20AFAM20CFGAFGGIFI30IFNGLAMA4LGALS3BPPTGS2SERPINB2SERPING1
Genes (63): ABCC10, HLA-C, CACHD1, PTGIS, TRIM59, FGA, PTGES, TAPBPL, IFITM3, SLC2A5, LGALS3BP, HLA-DPA1, CD74, APCDD1L, ACSL5, TAP1, SLC12A7, PLSCR1, FAM20A, CXCL9, CD274, SERPINB2, LRRC32, TENM3, XYLT1, HLA-DRA, BTN3A3, PTPRK, ATP9A, C1S, GGT5, GALNT3, LAMA4, CTSS, VRK2, APOL1, PDCD1LG2, IFNG, ASPHD2, VCAM1, FADS2, TMEM59, FGG, BST2, DSEL, CLIC2, ICAM1, IFI30, PTGS2, ANTXR1, CFH, HLA-E, SECTM1, VAMP5, TLR3, HLA-F, FAM20C, NPR3, TAP2, PCDHGA10, SERPING1, B4GALT5, TAPBP
